Paper: PMC5531669
Gene lists read by software from the paper's tables and supplementary files (Rummagene). Names were converted to human gene symbols, whatever the organism studied; row order is not kept.

Column: ppat.1006514.s011.xlsx-2_-Avg_Delta_Ct-Unnamed_1; ppat.1006514.s011.xlsx-Gene_Table-Unnamed_3; ppat.1006514.s011.xlsx-Average_Ct-Unnamed_1; ppat.1006514.s011.xlsx-Fold_Regulation-Unnamed_1; ppat.1006514.s011.xlsx-Fold_Change-Unnamed_1; and 2 more
Caption: same strain (see also S8 Fig for extended results; full results are summarized in **S2 Table**)  Complete results of RT2 Profiler PCR Array (Innate and Adaptive Immune Responses Panel, Qiagen PAHS-052Z), performed on cDNAs of AGS wild type cells and AGS TIFA knock/out cells under different coincubation conditions; see separate Excel file S2 Table.(XLSX)  Click here for additional data file
Genes (89): ACTB, APCS, B2M, C3, CASP1, CCL2, CCL5, CCR4, CCR5, CCR6, CCR8, CD14, CD4, CD40, CD40LG, CD80, CD86, CD8A, CRP, CSF2, CXCL10, CXCL8, CXCR3, FASLG, FOXP3, GAPDH, GATA3, HLA-A, HLA-E, HPRT1, ICAM1, IFNA1, IFNAR1, IFNB1, IFNG, IFNGR1, IL10, IL13, IL17A, IL18, IL1A, IL1B, IL1R1, IL2, IL23A, IL4, IL5, IL6, IRAK1, IRF3, IRF7, ITGAM, JAK2, LY96, LYZ, MAPK1, MAPK8, MBL2, MPO, MX1, MYD88, NFKB1, NFKBIA, NLRP3, NOD1, NOD2, RAG1, RIGI, RORC, RPLP0, SLC11A1, STAT1, STAT3, STAT4, STAT6, TBX21, TICAM1, TLR1, TLR2, TLR3, TLR4, TLR5, TLR6, TLR7, TLR8, TLR9, TNF, TRAF6, TYK2
